Source: Rummagene, which extracts columns of genes from supplementary tables. Genes are given as human symbols even where the study used another organism, and not in the table's order.

Genes (17): RPS21, RPS23, RPS17, RPS15, RPS16, RPS29, HTR1E, RPS20, RPS28, RPS25, RPS24, RPS19, RPS13, RPS27, FAU, RPS18, RPS26
Column: jo2c02706_si_001.pdf-1-S9
Caption: jo2c02706_si_001.pdf

Paper: PMC10242757
